Paper: PMC7599330
Gene lists read by software from the paper's tables and supplementary files (Rummagene). Names were converted to human gene symbols, whatever the organism studied; row order is not kept.

Column: 42003_2020_1353_MOESM7_ESM.xlsx-Fig_6b-Unnamed_0; 42003_2020_1353_MOESM7_ESM.xlsx-Fig_6b-Unnamed_13
Caption: Supplementary data 4
Genes (20): TCEAL1 MAPK7 STAT3 JAK2 JAK3 STAT4 BBC3 MAP2K2 MAP2K1 MAPK8 STAT6 STAT1 MAPK1 JAK1 BAX STAT5B MAPK3 STAT5A GAPDH STAT2
